Gene lists read by software from the paper's tables and supplementary files (Rummagene). Names were converted to human gene symbols, whatever the organism studied; row order is not kept.

Genes (8): ETS1 ID1 IL7R KRAS MAPK1 MAPK14 NOTCH1 STAT3
Column: oncotarget-09-5287.nxml--Gene_Symbol
Caption: as hub genes (degree≥8, combined score≥0.9), including ETS1, KRAS, MYC, MAPK1, MAPK14, NOTCH1, and STAT**3**  Different expression level of highly susceptibility genes in healthy individuals versus MS patientsIDIL7RKRASMAPK14STAT3ETS1MAPK1NOTCH1

Paper: PMC5797050
